Source: Rummagene, which extracts columns of genes from supplementary tables. Genes are given as human symbols even where the study used another organism, and not in the table's order.

Genes (19): ADAMTS14, ADAMTS18, AMIGO2, CHRDL1, COX7A1, FAM107B, GRID2, KCNG1, KCNH8, NDE1, NEK3, PDE8A, PIP4K2A, PRLR, RGS8, RHOU, SCN1B, SH3RF2, TMEM235
Column: SYB2-16-98.nxml--Genes
Caption: sought to selectively validate DEGs in two PD mouse models: Pink1 KO (Pink1−/−) and M8**3**  qPCR results for other selected differentially expressed genes (DEGs), which have unknown functions in neurodegeneration. The underlined genes are associated with myelination and gliogenesisPD/ctrlPRLRKCNG1AMIGO2RGS8GRID2CHRDL1MALTMEM63AANLNNDRG1CLDN11PLP1MYRFERMNSH3TC2NKX6‐2RHOUPIP4K2ANDE1SCN1BNEK3FAM107BCOX7A1PDE8AKCNH8SH3RF2TMEM235ADAMTS14ADAMTS18

Genes (43): ABCD2, AIFM3, ALDH1L1, AQP4, ATP13A4, BMPR1B, CBS, CCDC80, CHRDL1, CTH, DBX2, EGFR, ENTPD2, FGFR3, FZD10, GDPD2, GLI1, GLI2, GLI3, GRHL1, GRM3, HES5, HGF, ITGA7, ITIH3, KCNN3, LRIG1, MLC1, NWD1, OTX1, PAQR6, PAX6, PHKG1, PLCD4, PPP1R3C, RFX4, SLC14A1, SLC30A10, SLC4A4, SLC6A11, SORCS2, SOX9, TNC
Column: SYB2-16-98-s001.xlsx-Astrocytes-SYMBOL
Caption: using the reference panel, we examined overall changes of 8 CNS cell types. Table **S3**  Table S3  Click here for additional data file

Genes (37): BCL11A, BHLHE22, CACNA2D2, CELF4, CELF6, CLSTN2, DLX1, DLX2, DLX5, DPYSL5, EBF3, ECEL1, GDF5, GRM2, IGFBPL1, ISLR2, LHX6, MAB21L1, MRAP2, NHLH2, NPAS4, NPPC, NPY, NXPH4, PDZD4, RELN, ROBO2, SLC17A6, SLC32A1, SST, STMN2, SYNDIG1L, TBR1, TMEM130, TP73, VGF, VSTM2L
Column: SYB2-16-98-s001.xlsx-Neurons-SYMBOL
Caption: using the reference panel, we examined overall changes of 8 CNS cell types. Table **S3**  Table S3  Click here for additional data file

Genes (43): BRINP3, C1QL1, CACNG4, CDO1, CHRNA4, COL1A2, CSPG4, DCN, DLL3, EMID1, GRIN3A, KCNK1, LHFPL3, LNX1, LYPD6, MEGF11, MMP15, MYT1, NCALD, NKX2-2, NXPH1, OLIG1, OLIG2, PCDH15, PDGFRB, PID1, POU3F1, RASGRF1, RLBP1, RPRM, SAPCD2, SDC3, SHC4, SLITRK1, SMOC1, SOX10, SOX3, SOX6, SOX8, SSTR1, TMEM179, TMEM255B, UGDH
Column: SYB2-16-98-s001.xlsx-OPCs-SYMBOL
Caption: using the reference panel, we examined overall changes of 8 CNS cell types. Table **S3**  Table S3  Click here for additional data file

Genes (41): ATRN, BMP4, CDC37L1, CDV3, CHN2, CNKSR3, CYFIP2, ELOVL6, ENPP6, FAM3C, FYN, GLRB, GP1BB, ITPR2, KIF19, LIMS2, LRRC42, MCL1, MICAL3, MYCL, MYRF, NFASC, NKX2-2, NKX6-2, OLIG1, OLIG2, PIK3R3, PPP2R3A, RAP2A, RRAS2, SAMD4B, SEMA5A, SLC12A2, SOX10, SOX3, SOX8, SSH3, TMEM108, TMEM163, TNS3, UST
Column: SYB2-16-98-s001.xlsx-NFO-SYMBOL
Caption: using the reference panel, we examined overall changes of 8 CNS cell types. Table **S3**  Table S3  Click here for additional data file

Genes (45): ACY3, ADAP1, APOD, ARSG, ASPA, CARHSP1, CARNS1, CDC42EP2, CENPB, CLDN11, CRYAB, EFHD1, GJB1, GSN, HAPLN2, HCN2, INF2, ITGB4, KIF5A, MAL, MBP, MOG, MYRF, NDRG1, NFE2L3, NKX6-2, NOL3, OLIG1, OPALIN, PDLIM2, PLEKHB1, POU3F1, PPP1R14A, PRR18, RFTN1, SLC45A3, SLCO3A1, SOX10, SOX8, SP7, TBC1D9B, TF, TP53INP2, TPPP3, TRAK2
Column: SYB2-16-98-s001.xlsx-MO-SYMBOL
Caption: using the reference panel, we examined overall changes of 8 CNS cell types. Table **S3**  Table S3  Click here for additional data file

Genes (32): BATF3, C1QA, CCL3, CD300A, CD83, CEBPA, CH25H, CXCL16, GDF15, GNA15, GPR84, HCK, HLA-DOA, IKZF1, IL1B, IRF5, IRF8, LRRC25, MLXIPL, NCF1, PLA2G15, PLAU, PLTP, PTAFR, RUNX1, SASH3, SELPLG, SLAMF8, SPI1, TLR2, TMEM119, TREM2
Column: SYB2-16-98-s001.xlsx-Microglia-SYMBOL
Caption: using the reference panel, we examined overall changes of 8 CNS cell types. Table **S3**  Table S3  Click here for additional data file

Genes (36): ANKRD37, APLNR, BCL6B, BSG, CA4, CD34, CDKN2B, CLDN5, DOK4, EFNA1, EGFL7, ERG, FLT1, FOXF2, FOXQ1, ICAM2, KANK3, MADCAM1, MECOM, MYCT1, NOSTRIN, PGLYRP1, PTGIS, SGMS1, SIGIRR, SLC16A1, SLC16A4, SLC19A3, SLC35F2, SOX17, SOX18, SOX7, TIE1, TTR, VWA1, ZIC3
Column: SYB2-16-98-s001.xlsx-Endothelial-SYMBOL
Caption: using the reference panel, we examined overall changes of 8 CNS cell types. Table **S3**  Table S3  Click here for additional data file

Genes (49): AHNAK, ALDH1A2, BICC1, BMP6, C4B, CITED1, CLEC3B, COL1A1, COL1A2, COL3A1, COL4A5, CYP1B1, DCN, EMP1, ERRFI1, FLNC, FMOD, FOSL1, FOXC1, FOXC2, FOXD1, FSTL1, GJB2, GPC3, HEYL, HIC1, IGF2, ITIH2, KCNE4, LAMA2, LAMC3, LRRC32, MFAP4, OGN, PCOLCE, POSTN, RDH10, RPS18, RPS2, S100A10, S1PR3, SERPING1, SIDT1, SLC22A6, SLC6A13, TBX15, TBX18, TWIST1, VTN
Column: SYB2-16-98-s001.xlsx-Pericytes-SYMBOL
Caption: using the reference panel, we examined overall changes of 8 CNS cell types. Table **S3**  Table S3  Click here for additional data file

Genes (32): BATF3, BHLHE22, CREB3L4, CREB5, E2F1, E2F3, ELK1, FOXC2, FOXE1, FOXP2, HES6, IRF8, MSC, NEUROD1, NHLH2, NKX3-1, NKX6-2, NR4A2, OLIG2, ONECUT2, OSR1, POU6F2, RORB, SCRT1, SCRT2, SNAI1, SNAI2, SOX10, SOX8, TBX19, TFEB, ZFP57
Column: SYB2-16-98-s003.csv--Regulator
Caption: TF‐target links from ATACseq data and the TF‐target links from RNAseq data (See Table **S4**)  Table S4  Click here for additional data file

Genes (478): ABCA12, ABCA8, ABTB2, ACTR3B, ADAMTS14, ADAMTS18, ADAMTS3, ADAMTSL1, AIF1L, AKR1E2, ALDH1A1, ALOX5AP, AMIGO2, AMMECR1, ANGPT1, ANGPTL2, ANKRD13A, ANKRD18A, ANKRD6, ANKRD7, ANKS6, ANLN, ANO3, AP1S1, APBB1IP, APLN, APOBEC4, ARHGAP36, ARHGAP6, ARHGDIB, ARHGEF16, ARHGEF28, ARL4A, ARMC3, ARRDC2, ARRDC3, ART3, ASB2, ASB4, ASPA, ATP10B, ATP8B1, ATP8B4, B3GNT9, BAIAP3, BATF3, BCAS1, BEAN1, BICC1, BLNK, BMP4, BMP6, BMP8A, BTBD18, C10orf90, C12orf75, C1QL3, C21orf91, C2CD4D, CA10, CACNA1E, CACNG4, CADPS2, CALN1, CAPN14, CAPN3, CAPN8, CARD16, CARNS1, CCDC152, CCDC183, CCDC3, CD22, CD4, CD74, CD9, CDC14C, CDC42EP1, CDH1, CDH13, CDH19, CDH9, CDK18, CDKN1C, CDR2L, CECR2, CEMIP, CERCAM, CHD7, CHRDL1, CLASRP, CLCA4, CLDND1, CLMN, CLXN, CMSS1, CMTM5, CMYA5, CNGA3, CNIH2, CNP, CNR1, CNTN2, CNTN6, COCH, COL12A1, COL4A3, COL4A5, COL9A2, COL9A3, CPNE6, CPOX, CPVL, CREB3L4, CREB5, CRYZ, CTNNA3, CYB5R2, CYP26B1, DAAM2, DAPK2, DBNDD2, DCAF12L2, DCLK3, DDO, DEGS2, DIAPH3, DLL1, DMRT2, DNAH5, DNAJA4, DNAJC12, DNAJC24, DOCK2, DOCK5, DOK6, DPP4, DRAXIN, DSP, DUOX1, DYSF, E2F1, E2F3, EFHD1, EFS, ENOSF1, ENPP2, ENPP6, EPHA6, EPHB1, EPN3, ERBB3, ERICH6B, ERMN, FA2H, FABP7, FAM107B, FAM178B, FAM222A, FBXO24, FER1L6, FFAR4, FGF1, FMO3, FNDC7, FOLH1, FOXP2, FRMD4B, FRMPD2, FRYL, FSHR, FSTL5, FZD1, GABRA3, GABRA5, GABRB3, GADD45G, GALNT6, GATB, GJB1, GLDN, GLRA2, GLRA3, GLYCTK, GNG2, GPC4, GPCPD1, GPIHBP1, GPR37, GPR6, GPR62, GPR83, GRIA1, GRID2, GRID2IP, GRIK4, GRIN3A, GRM1, GSKIP, HABP2, HAPLN2, HES6, HHIP, HIP1, HIPK2, HLA-DMA, HPCAL1, HPCAL4, HPN, HPSE2, HR, HS3ST1, HSD17B3, HSPB6, HTR2C, IGDCC3, IGFBP5, IL13RA2, IP6K3, IQGAP2, ISLR2, ISOC1, ITGA2, KCNC3, KCNG1, KCNG3, KCNH4, KCNH8, KCNK13, KCNMB2, KCNQ1, KCNT1, KCTD12, KIAA1755, KIF13B, KLHL13, KRT83, LAMC2, LAYN, LCNL1, LDB3, LDLRAP1, LGR5, LGR6, LHFPL1, LIPC, LIPE, LMOD3, LMTK1, LOXL4, LPAR1, LRAT, LRP2, LRRTM1, LSMEM2, LUZP2, LY96, LYPD6B, MAL, MAN1A1, MAN2A1, MAP4K4, MARCO, MBP, MC4R, MCAM, METRN, METTL21C, MMAA, MMD, MNDA, MOB1B, MOBP, MOG, MORN3, MS4A4A, MTAP, MUC5B, MYH7, MYH7B, MYO1E, MYO5C, MYRF, NCKAP1L, NDE1, NDNF, NDRG1, NDST3, NECAB2, NEK3, NEUROD1, NHLH2, NHSL2, NINJ2, NKAIN3, NKD1, NKX6-2, NMUR2, NOS1, NPNT, NPTX1, NPTXR, NR4A2, NUDT11, OLIG2, ONECUT2, OPALIN, OPRK1, OR2L8, OR6V1, OSR1, OTUD7B, P2RY12, PACRG, PAIP2B, PAPPA, PCDH17, PCDH20, PCDH8, PCDHB1, PCOLCE2, PCSK6, PDE11A, PDE6B, PDE8A, PEA15, PEG10, PGA5, PGAP1, PGM2L1, PHLDB1, PIEZO2, PIK3AP1, PIP4K2A, PLA2G7, PLD1, PLEKHH1, PLXDC1, PLXNB3, PNCK, POSTN, POU6F2, PPP1R14A, PPP4R4, PRKCD, PRLR, PRR18, PTER, PTH1R, PXK, QRFPR, RAB27B, RAB37, RALGPS2, RAP2B, RASGRP3, RECQL4, RELN, RGMB, RGS17, RGS18, RHOBTB1, RHOU, RNASE1, RNF152, ROBO3, ROBO4, RORB, RPL39, RPS6KA6, RTKN, S1PR5, SCN11A, SCN3B, SCN7A, SCN9A, SCRT2, SDS, SEC14L5, SEMA3B, SEMA3C, SEMA3D, SERTM1, SEZ6L, SGCG, SGK1, SGMS2, SH3TC2, SHROOM4, SIRAL2, SLA, SLAMF8, SLC16A12, SLC22A3, SLC22A8, SLC24A2, SLC26A9, SLC31A2, SLC35D2, SLC35F2, SLC44A1, SLC45A3, SLC6A15, SLC7A14, SLCO1A2, SLIT3, SNAI1, SNAI2, SOD3, SOHLH1, SOX10, SOX8, SPAG6, SPATA17, SPATA6, SSTR1, ST18, STYK1, SYN2, SYT10, SYT17, SYT2, TAPBPL, TBPL1, TBX19, TEC, TENM1, TERT, TFEB, TIMP2, TJAP1, TLR5, TMC6, TMC7, TMEM125, TMEM144, TMEM158, TMEM165, TMEM17, TMEM196, TMEM200A, TMEM200B, TMEM215, TMEM235, TMEM26, TMEM278, TMEM63A, TMEM65, TMTC4, TNK1, TNNT2, TNS1, TOX3, TP53I11, TP53INP2, TPBG, TPO, TRAF1, TRHR, TRIM54, TRPC6, TRPM3, TSPAN15, TSPAN9, TSSK3, TSTD1, TTC6, TTYH2, UGT8, ULBP2, VIPR2, VSIG2, WDFY4, XRCC3, ZNF34, ZNF385B, ZNF707, ZNF831
Column: SYB2-16-98-s003.csv--Target
Caption: TF‐target links from ATACseq data and the TF‐target links from RNAseq data (See Table **S4**)  Table S4  Click here for additional data file

Genes (487): ABCA12, ABCA8, ABTB2, ACTR3B, ADAMTS14, ADAMTS18, ADAMTS3, ADAMTSL1, AIF1L, AKR1E2, ALDH1A1, ALOX5AP, AMIGO2, AMMECR1, ANGPT1, ANGPTL2, ANKRD13A, ANKRD18A, ANKRD6, ANKRD7, ANKS6, ANLN, ANO3, AP1S1, APBB1IP, APLN, APOBEC4, ARHGAP36, ARHGAP6, ARHGDIB, ARHGEF16, ARHGEF28, ARL4A, ARMC3, ARRDC2, ARRDC3, ART3, ASB2, ASB4, ASPA, ATP10B, ATP8B1, ATP8B4, B3GNT9, BAIAP3, BATF3, BCAS1, BEAN1, BHLHE22, BICC1, BLNK, BMP4, BMP6, BMP8A, BTBD18, C10orf90, C12orf75, C1QL3, C21orf91, C2CD4D, CA10, CACNA1E, CACNG4, CADPS2, CALN1, CAPN14, CAPN3, CAPN8, CARD16, CARNS1, CCDC152, CCDC183, CCDC3, CD22, CD4, CD74, CD9, CDC14C, CDC42EP1, CDH1, CDH13, CDH19, CDH9, CDK18, CDKN1C, CDR2L, CECR2, CEMIP, CERCAM, CHD7, CHRDL1, CLASRP, CLCA4, CLDND1, CLMN, CLXN, CMSS1, CMTM5, CMYA5, CNGA3, CNIH2, CNP, CNR1, CNTN2, CNTN6, COCH, COL12A1, COL4A3, COL4A5, COL9A2, COL9A3, CPNE6, CPOX, CPVL, CREB3L4, CREB5, CRYZ, CTNNA3, CYB5R2, CYP26B1, DAAM2, DAPK2, DBNDD2, DCAF12L2, DCLK3, DDO, DEGS2, DIAPH3, DLL1, DMRT2, DNAH5, DNAJA4, DNAJC12, DNAJC24, DOCK2, DOCK5, DOK6, DPP4, DRAXIN, DSP, DUOX1, DYSF, E2F1, E2F3, EFHD1, EFS, ELK1, ENOSF1, ENPP2, ENPP6, EPHA6, EPHB1, EPN3, ERBB3, ERICH6B, ERMN, FA2H, FABP7, FAM107B, FAM178B, FAM222A, FBXO24, FER1L6, FFAR4, FGF1, FMO3, FNDC7, FOLH1, FOXC2, FOXE1, FOXP2, FRMD4B, FRMPD2, FRYL, FSHR, FSTL5, FZD1, GABRA3, GABRA5, GABRB3, GADD45G, GALNT6, GATB, GJB1, GLDN, GLRA2, GLRA3, GLYCTK, GNG2, GPC4, GPCPD1, GPIHBP1, GPR37, GPR6, GPR62, GPR83, GRIA1, GRID2, GRID2IP, GRIK4, GRIN3A, GRM1, GSKIP, HABP2, HAPLN2, HES6, HHIP, HIP1, HIPK2, HLA-DMA, HPCAL1, HPCAL4, HPN, HPSE2, HR, HS3ST1, HSD17B3, HSPB6, HTR2C, IGDCC3, IGFBP5, IL13RA2, IP6K3, IQGAP2, IRF8, ISLR2, ISOC1, ITGA2, KCNC3, KCNG1, KCNG3, KCNH4, KCNH8, KCNK13, KCNMB2, KCNQ1, KCNT1, KCTD12, KIAA1755, KIF13B, KLHL13, KRT83, LAMC2, LAYN, LCNL1, LDB3, LDLRAP1, LGR5, LGR6, LHFPL1, LIPC, LIPE, LMOD3, LMTK1, LOXL4, LPAR1, LRAT, LRP2, LRRTM1, LSMEM2, LUZP2, LY96, LYPD6B, MAL, MAN1A1, MAN2A1, MAP4K4, MARCO, MBP, MC4R, MCAM, METRN, METTL21C, MMAA, MMD, MNDA, MOB1B, MOBP, MOG, MORN3, MS4A4A, MSC, MTAP, MUC5B, MYH7, MYH7B, MYO1E, MYO5C, MYRF, NCKAP1L, NDE1, NDNF, NDRG1, NDST3, NECAB2, NEK3, NEUROD1, NHLH2, NHSL2, NINJ2, NKAIN3, NKD1, NKX3-1, NKX6-2, NMUR2, NOS1, NPNT, NPTX1, NPTXR, NR4A2, NUDT11, OLIG2, ONECUT2, OPALIN, OPRK1, OR2L8, OR6V1, OSR1, OTUD7B, P2RY12, PACRG, PAIP2B, PAPPA, PCDH17, PCDH20, PCDH8, PCDHB1, PCOLCE2, PCSK6, PDE11A, PDE6B, PDE8A, PEA15, PEG10, PGA5, PGAP1, PGM2L1, PHLDB1, PIEZO2, PIK3AP1, PIP4K2A, PLA2G7, PLD1, PLEKHH1, PLXDC1, PLXNB3, PNCK, POSTN, POU6F2, PPP1R14A, PPP4R4, PRKCD, PRLR, PRR18, PTER, PTH1R, PXK, QRFPR, RAB27B, RAB37, RALGPS2, RAP2B, RASGRP3, RECQL4, RELN, RGMB, RGS17, RGS18, RHOBTB1, RHOU, RNASE1, RNF152, ROBO3, ROBO4, RORB, RPL39, RPS6KA6, RTKN, S1PR5, SCN11A, SCN3B, SCN7A, SCN9A, SCRT1, SCRT2, SDS, SEC14L5, SEMA3B, SEMA3C, SEMA3D, SERTM1, SEZ6L, SGCG, SGK1, SGMS2, SH3TC2, SHROOM4, SIRAL2, SLA, SLAMF8, SLC16A12, SLC22A3, SLC22A8, SLC24A2, SLC26A9, SLC31A2, SLC35D2, SLC35F2, SLC44A1, SLC45A3, SLC6A15, SLC7A14, SLCO1A2, SLIT3, SNAI1, SNAI2, SOD3, SOHLH1, SOX10, SOX8, SPAG6, SPATA17, SPATA6, SSTR1, ST18, STYK1, SYN2, SYT10, SYT17, SYT2, TAPBPL, TBPL1, TBX19, TEC, TENM1, TERT, TFEB, TIMP2, TJAP1, TLR5, TMC6, TMC7, TMEM125, TMEM144, TMEM158, TMEM165, TMEM17, TMEM196, TMEM200A, TMEM200B, TMEM215, TMEM235, TMEM26, TMEM278, TMEM63A, TMEM65, TMTC4, TNK1, TNNT2, TNS1, TOX3, TP53I11, TP53INP2, TPBG, TPO, TRAF1, TRHR, TRIM54, TRPC6, TRPM3, TSPAN15, TSPAN9, TSSK3, TSTD1, TTC6, TTYH2, UGT8, ULBP2, VIPR2, VSIG2, WDFY4, XRCC3, ZFP57, ZNF34, ZNF385B, ZNF707, ZNF831
Column: SYB2-16-98-s005.csv--Gene
Caption: one smaller, tightly grouped cluster—cluster 1 and another, large, dispersed cluster—cluster 2 (See Table **S5**)  Table S5  Click here for additional data file

Genes (761): ABCA12, ABCA8, ABTB2, ACKR5, ACTN3, ACTR3B, ADAMTS14, ADAMTS18, ADAMTS3, ADAMTS4, ADAMTSL1, ADAMTSL4, ADAT3, ADCYAP1, ADRA2B, AIF1L, AKR1E2, ALDH1A1, ALDH1A3, ALOX15B, ALOX5AP, AMIGO2, AMMECR1, ANGPT1, ANGPTL2, ANKRD13A, ANKRD18A, ANKRD24, ANKRD6, ANKRD61, ANKRD65, ANKRD7, ANKS6, ANLN, ANO3, ANO7, ANOS1, AOPEP, AP1S1, APBB1IP, APLN, APOBEC3C, APOBEC3G, APOBEC4, ARHGAP36, ARHGAP6, ARHGDIB, ARHGEF16, ARHGEF28, ARL4A, ARMC3, ARR3, ARRDC2, ARRDC3, ART3, ASB2, ASB4, ASPA, ATP10B, ATP6V1B1, ATP8B1, ATP8B4, B3GNT9, BAIAP3, BATF3, BCAS1, BEAN1, BEND4, BHLHE22, BICC1, BLNK, BMP4, BMP6, BMP8A, BMP8B, BRICD5, BTBD18, BTF3L4, C10orf90, C12orf75, C17orf78, C1QL3, C21orf91, C2CD4D, C3AR1, C8orf82, CA10, CACNA1E, CACNG4, CADPS2, CALB1, CALB2, CALN1, CAPN14, CAPN3, CAPN8, CARD10, CARD16, CARNS1, CAVIN4, CCBE1, CCDC152, CCDC183, CCDC3, CCDC39, CCDC61, CCDC78, CCDC89, CCN2, CCR10, CCR6, CD22, CD4, CD74, CD86, CD9, CDC14C, CDC42EP1, CDC42EP2, CDCA3, CDH1, CDH13, CDH19, CDH9, CDHR1, CDHR5, CDK18, CDKN1C, CDR2L, CECR2, CEMIP, CERCAM, CFAP58, CFAP90, CHD7, CHRDL1, CHRNA2, CLASRP, CLCA4, CLCN2, CLDN11, CLDND1, CLMN, CLXN, CMSS1, CMTM5, CMYA5, CNDP1, CNGA3, CNGB1, CNIH2, CNKSR1, CNP, CNR1, CNTN2, CNTN6, COCH, COL10A1, COL12A1, COL4A3, COL4A5, COL8A2, COL9A2, COL9A3, COX7A1, COXFA4L2, CPB2, CPLX1, CPNE6, CPOX, CPVL, CREB3L4, CREB5, CRHR2, CRYZ, CTNNA3, CX3CR1, CYB5R2, CYP17A1, CYP26B1, CYP2A6, CYP2A7, CYP2C19, DAAM2, DAPK2, DBNDD2, DCAF12L2, DCDC2B, DCLK3, DDO, DEGS2, DIAPH3, DIRAS3, DLL1, DMBT1, DMKN, DMRT2, DNAH17, DNAH5, DNAJA4, DNAJC12, DNAJC24, DNAJC5G, DOC2B, DOCK2, DOCK5, DOK6, DPP4, DRAXIN, DSP, DUOX1, DYDC2, DYNLT2B, DYSF, E2F1, E2F3, ECM1, EDNRA, EFHD1, EFNB3, EFS, EGFL6, ELK1, ELMO3, EMILIN3, ENOSF1, ENPP2, ENPP6, EPB41, EPHA1, EPHA6, EPHB1, EPN3, ERBB3, ERICH6B, ERMN, EVI2A, FA2H, FABP7, FAM107B, FAM178B, FAM222A, FAM229A, FAM86B1, FANCC, FBN1, FBXO24, FCHO1, FER1L6, FFAR4, FGF1, FGF23, FGFR2, FMO3, FNDC7, FOLH1, FOXC2, FOXE1, FOXP2, FRMD4B, FRMPD2, FRYL, FSHR, FSTL5, FZD1, GABRA3, GABRA5, GABRB3, GABRE, GADD45G, GALNT6, GARIN6, GATB, GGT5, GJB1, GJC2, GLDN, GLRA2, GLRA3, GLYCTK, GNG2, GNRH1, GPC4, GPCPD1, GPIHBP1, GPR21, GPR34, GPR37, GPR52, GPR6, GPR62, GPR83, GRIA1, GRID2, GRID2IP, GRIK4, GRIN3A, GRM1, GRM6, GRP, GSKIP, GXYLT2, H6PD, HABP2, HAPLN2, HBA1, HBA2, HBB, HELZ2, HES6, HFE, HHIP, HIP1, HIPK2, HLA-DMA, HLA-DOA, HLA-DPA1, HLA-DQA2, HPCAL1, HPCAL4, HPN, HPSE2, HR, HS3ST1, HS3ST4, HSD17B3, HSD3B1, HSPA2, HSPB6, HTR1A, HTR1D, HTR1F, HTR2C, HTR7, ICAM5, IGDCC3, IGFBP2, IGFBP5, IL13RA2, IL17RE, IL18R1, INF2, IP6K3, IQGAP2, IRF8, ISLR, ISLR2, ISOC1, ITGA2, ITGA2B, KANK3, KCNC3, KCNG1, KCNG3, KCNH4, KCNH6, KCNH8, KCNK13, KCNMB2, KCNQ1, KCNT1, KCTD12, KCTD4, KEL, KIAA1755, KIF12, KIF13B, KL, KLHL13, KLK6, KLK7, KREMEN2, KRT83, LAMC2, LAYN, LCNL1, LDAF1, LDB3, LDLRAP1, LGR5, LGR6, LHFPL1, LIPC, LIPE, LMOD3, LMTK1, LOXL4, LPAR1, LRAT, LRP2, LRRC2, LRRC53, LRRC63, LRRTM1, LRTM1, LRTM3, LSMEM2, LTB4R, LUM, LUZP2, LY6G5B, LY6H, LY75, LY96, LYPD6B, LYVE1, MAG, MAL, MAN1A1, MAN2A1, MAP3K6, MAP4K4, MAPK15, MARCO, MBP, MC4R, MCAM, MCOLN3, MCUB, METRN, METTL21C, MMAA, MMD, MNDA, MOB1B, MOBP, MOG, MORN3, MS4A4A, MS4A8, MSC, MTAP, MUC15, MUC5B, MYH14, MYH3, MYH7, MYH7B, MYO1E, MYO5C, MYO9B, MYRF, NAALAD2, NCKAP1L, NDE1, NDNF, NDRG1, NDST3, NECAB2, NEK3, NEK5, NEUROD1, NGFR, NHLH2, NHSL2, NINJ2, NIPAL4, NKAIN3, NKAIN4, NKAPL, NKD1, NKX3-1, NKX6-2, NMUR2, NNAT, NNMT, NOS1, NPBWR2, NPIPB11, NPNT, NPTX1, NPTXR, NPY2R, NR4A2, NSG2, NUDT11, NUTM2D, NXPH3, OASL, OLIG2, ONECUT2, OPALIN, OPLAH, OPRK1, OR2L8, OR6V1, OSR1, OTUB2, OTUD7B, OTULINL, P2RY12, PACRG, PAFAH1B3, PAIP2B, PANX2, PAPPA, PCDH17, PCDH20, PCDH8, PCDHB1, PCOLCE2, PCSK6, PDE11A, PDE6B, PDE8A, PDYN, PEA15, PEG10, PGA5, PGAP1, PGM2L1, PHLDB1, PHLDB2, PHOSPHO1, PIEZO2, PIK3AP1, PIP4K2A, PKD2L1, PLA2G7, PLD1, PLD4, PLEKHH1, PLEKHH2, PLP1, PLPP2, PLPPR3, PLPPR4, PLXDC1, PLXNB3, PNCK, PNMA5, PNPLA5, POLE, POSTN, POU6F2, PPP1R14A, PPP4R4, PRKCD, PRKCG, PRKCQ, PRLR, PRR18, PRSS48, PTER, PTGER3, PTH1R, PTPRH, PXK, QRFPR, RAB27B, RAB37, RADX, RALGPS2, RAP2B, RASGRP3, RBP4, RECQL4, RELN, RFLNA, RGMB, RGS14, RGS17, RGS18, RGS8, RHBDL2, RHBDL3, RHO, RHOBTB1, RHOU, RHPN2, RIMBP3, RIPOR2, RNASE1, RNASE6, RNF133, RNF148, RNF152, ROBO3, ROBO4, RORB, ROS1, RPL39, RPS6KA6, RTKN, RTP5, S100A10, S1PR5, SAMSN1, SCARA5, SCN11A, SCN1B, SCN3B, SCN7A, SCN9A, SCNN1G, SCRT1, SCRT2, SDS, SDSL, SEC14L5, SELENOP, SEMA3B, SEMA3C, SEMA3D, SEPTIN4, SERTM1, SEZ6L, SGCG, SGK1, SGMS2, SH3TC2, SHD, SHROOM4, SIRAL2, SLA, SLAIN1, SLAMF8, SLC16A12, SLC16A6, SLC16A8, SLC1A6, SLC22A3, SLC22A8, SLC24A2, SLC25A37, SLC26A9, SLC27A2, SLC31A2, SLC35D2, SLC35F2, SLC35G6, SLC38A11, SLC44A1, SLC45A3, SLC5A11, SLC6A15, SLC6A20, SLC7A14, SLCO1A2, SLIT3, SNAI1, SNAI2, SOD3, SOHLH1, SOX10, SOX8, SP5, SPAAR, SPAG6, SPATA17, SPATA31C1, SPATA6, SPDYE5, SRPK3, SSTR1, ST18, STAC2, STARD9, STUM, STYK1, SUN2, SYCP2, SYN2, SYNPO2L, SYT10, SYT17, SYT2, SYTL5, TAPBPL, TBPL1, TBX19, TCEA3, TEC, TENM1, TERT, TEX13B, TF, TFEB, TIMP2, TIPE3, TJAP1, TLR5, TLR7, TM4SF19, TMC4, TMC6, TMC7, TMEM125, TMEM139, TMEM144, TMEM158, TMEM165, TMEM17, TMEM196, TMEM200A, TMEM200B, TMEM215, TMEM233, TMEM235, TMEM254, TMEM26, TMEM278, TMEM63A, TMEM65, TMEM98, TMTC4, TNK1, TNNI3, TNNT2, TNNT3, TNS1, TNS2, TOX3, TP53I11, TP53INP2, TP53TG5, TPBG, TPO, TRAF1, TRHR, TRIM54, TRIM59, TRMT9B, TRPA1, TRPC6, TRPM3, TRPM6, TRPV5, TSPAN15, TSPAN9, TSSK3, TSTD1, TTC6, TTYH2, TYMS, UCN, UGT8, ULBP2, USP17L3, USP54, UST, UTS2R, VAMP1, VIPR2, VSIG2, WDFY4, WHRN, WNK4, XAF1, XRCC3, YWHAZ, ZBTB8B, ZCCHC12, ZDHHC11B, ZFP57, ZNF34, ZNF385B, ZNF707, ZNF831, ZNF878, ZSCAN9
Column: SYB2-16-98-s002.csv--Unnamed_0
Caption: RNAseq packages, including 351 up‐ and 538 down‐regulated genes (Figure 1b, 1c and Table **S2**)  Table S2  Click here for additional data file

Paper: PMC9290774
